Paper: PMC11153191
Source: Rummagene, which extracts columns of genes from supplementary tables. Genes are given as human symbols even where the study used another organism, and not in the table's order.

Column: main.nxml-Table_12-No
Genes (5): C5, C2, C6, C3, C4A
